Gene lists read by software from the paper's tables and supplementary files (Rummagene). Names were converted to human gene symbols, whatever the organism studied; row order is not kept.

Genes (1686): AADAC ABCA1 ABCA8 ABCB1 ABCG1 ABCG8 ABI3BP ABLIM1 ABLIM3 ACADL ACE2 ACOX2 ACP3 ACSL5 ACTA2 ADA2 ADAD1 ADAM23 ADAMTS12 ADAMTS15 ADAMTS16 ADAMTS5 ADAP2 ADARB2 ADCYAP1 ADCYAP1R1 ADGRB1 ADGRB3 ADGRD1 ADGRE1 ADGRG4 ADPRS ADRA2C AGAP2 AGT AGTR1 AGTR2 AIM2 AIRIM AJUBA AKAP3 AKIRIN1 ALDH1L1 ALDH1L2 ALOX15 ALOX5AP ALPI ALPK3 ALPP AMBP AMER2 AMH AMPH AMTN AMY1B ANGPT4 ANGPTL1 ANKFN1 ANKRD1 ANKRD10 ANKRD30A ANKRD30B ANO7 ANOS1 ANTXR2 AP3B2 APBA2 APLNR APOA1 APOB APOC1 AQP1 AQP2 AR AREG ARHGAP15 ARHGDIB ARHGDIG ARHGEF6 ARL11 ARMC12 ARSL ASIC3 ASIC4 ASS1 ASTN1 ATOH8 ATP12A ATP2A3 ATP2B2 ATP2B3 ATP4B ATP6V0D2 ATP6V1B1 ATP6V1C2 ATP8B3 ATP8B4 AXDND1 AZGP1 B3GALT1 B3GALT2 B3GNT9 B4GALNT1 BAALC BACH2 BAG2 BARHL2 BARX1 BCHE BCL11B BCO1 BEND4 BGN BIRC7 BLNK BMP2 BMP3 BMP4 BMP5 BMP8A BMP8B BMPER BNC1 BNIPL BPI BPIFB4 BRCA2 BRINP2 BST2 BTBD19 BTLA BTNL9 C10orf67 C11orf21 C11orf86 C15orf62 C19orf81 C1QL3 C1QL4 C1orf122 C2CD4A C2CD4B C2CD4C C2orf66 C3orf80 C4B C4BPA C4orf50 C5AR2 C5orf46 C5orf58 C6orf15 C8orf90 C9orf50 CA1 CA2 CA3 CA4 CA8 CA9 CABP4 CABP7 CACNA1F CACNA1H CACNA1I CACNA2D2 CACNG7 CADM3 CADPS CALCA CALD1 CALHM1 CALHM5 CALML5 CALML6 CALY CAMK1D CAMP CAPN6 CAPN9 CAPS CARD18 CASP10 CASP14 CBFA2T3 CCDC146 CCDC152 CCDC154 CCDC190 CCDC71L CCDC78 CCDC80 CCDC83 CCKAR CCL2 CCL24 CCL7 CCN1 CCN2 CCN6 CCND2 CCNP CCR7 CD101 CD109 CD177 CD19 CD1D CD200 CD22 CD274 CD33 CD34 CD40LG CD52 CD69 CDA CDC20B CDCA8 CDH11 CDH16 CDH18 CDH23 CDH4 CDH5 CDH9 CDHR1 CDKL4 CDKN2A CDKN2B CDO1 CDSN CEACAM5 CEACAM6 CEACAM7 CECR2 CEL CERKL CES1 CES3 CES4A CFAP251 CFAP276 CFAP73 CFD CFHR4 CFTR CHAD CHD5 CHD9 CHGA CHI3L1 CHODL CHP2 CHRM1 CHRM5 CHRNA1 CHRNA2 CHRNA7 CHRNA9 CHST1 CHST2 CIDEC CILP CIMAP2 CIMIP2A CITED4 CKMT2 CLCA2 CLCF1 CLDN10 CLDN11 CLDN16 CLDN6 CLEC12A CLEC2L CLEC4F CLGN CLIC2 CLIC5 CLIC6 CLPS CLPSL1 CLPSL2 CLSTN2 CLXN CLYBL CMKLR1 CNFN CNPY1 CNRIP1 CNTFR CNTN1 CNTN3 CNTN6 CNTNAP4 COL11A1 COL11A2 COL13A1 COL14A1 COL1A1 COL1A2 COL22A1 COL24A1 COL25A1 COL26A1 COL3A1 COL4A6 COL5A2 COL5A3 COL6A1 COL6A2 COL6A3 COL8A1 COL9A1 COLEC12 COLGALT2 COMP CORO1A COX18 COX6B2 COX7B2 CP CPA3 CPA4 CPA6 CPLX2 CPM CPNE7 CPNE8 CPXM2 CPZ CRABP1 CRCT1 CREB5 CRHBP CRISP2 CRISPLD1 CRISPLD2 CRNN CRYAB CRYGN CRYM CSF2RB CSF3 CSF3R CSMD1 CSPG5 CSRNP3 CST3 CST5 CST6 CST9 CT55 CTAG2 CTCFL CTHRC1 CTNND2 CTSH CTTNBP2NL CWH43 CXCL6 CXCR3 CXCR4 CXCR6 CXXC4 CYGB CYP26C1 CYP2A7 CYP2B6 CYP4A11 CYP4A22 CYP4F22 CYP4X1 CYP4Z1 CYSLTR1 DAB1 DACT1 DCAF12L2 DCC DCD DCDC2 DCLK3 DCN DDC DDHD2 DDX25 DDX53 DEFB1 DENND2A DENND5B DEPTOR DGKI DHRS2 DHRS9 DIO1 DIO2 DIRAS1 DKK1 DKK2 DKK3 DLX1 DMBT1 DMRT3 DNAJC15 DNAJC5G DNALI1 DNM3 DOC2A DOCK10 DOCK2 DPM3 DPP10 DPPA2 DPYSL3 DPYSL4 DRC12 DRD2 DSC3 DUOX2 DUOXA2 DUSP26 EBF1 EBF2 EBF3 EBI3 ECM1 ECRG4 ECSCR EDARADD EDIL3 EDN1 EDN2 EDN3 EDNRB EFEMP2 EGF EGFL6 EGFL7 EGFLAM EGR4 EIF2S3B EIF4E1B EIF4E3 ELAPOR1 ELAVL2 ELAVL3 ELF1 ELFN1 ELN EN1 EN2 ENOX1 ENTPD2 ENTPD8 EPB41L3 EPHA10 EPHA5 EPHX3 EPS8L3 EPSTI1 ERAP2 ERFE ERG ERICH3 ERP27 ESRRG EVA1B EXOC3L4 EZHIP F10 F2RL3 F3 FAABTP FABP3 FAM133A FAM178B FAM180A FAM20A FAM216B FAM222A FAM25A FAM78A FAM81A FAM86B2 FAM9B FAT3 FAXDC2 FBLN2 FBN3 FBP1 FBXL7 FBXO15 FBXO2 FCGR2A FCGR3A FCN2 FER1L6 FEZF1 FFAR1 FGD2 FGD3 FGF12 FGF17 FGFBP1 FGFR1 FGL2 FGR FHL1 FIBCD1 FIBIN FILIP1 FILIP1L FKBP1B FKBP6 FLT3 FOLR1 FOLR3 FOXA2 FOXB1 FOXD2 FOXD3 FOXD4 FOXF1 FOXF2 FOXG1 FOXH1 FOXS1 FPR1 FPR2 FREM1 FREM2 FREM3 FRMD7 FRMPD2 FRS2 FRY FRZB FST FSTL1 FTCD FXYD4 FYB1 FYN FZD10 FZD7 GAB3 GABRA2 GABRA3 GABRB1 GABRB2 GABRB3 GABRD GABRG1 GABRR1 GAD1 GAL3ST2 GAL3ST3 GALNT12 GALNT13 GALNT3 GALNT5 GALNT9 GAPT GAS1 GASK1B GAST GATA4 GATA5 GBA3 GBX2 GCNT3 GCNT4 GCSAML GDF5 GEM GFOD1 GFRA1 GFRA3 GGT1 GGT5 GIMAP4 GIMAP6 GIPC3 GJA4 GLI3 GLI4 GLIPR1 GLIS1 GLP2R GLT1D1 GLUD2 GLYATL2 GMNC GNG13 GNG2 GNL2 GOLGA6L9 GOLGA8A GOLGA8B GPC3 GPHA2 GPM6B GPNMB GPR15 GPR26 GPR27 GPR45 GPR50 GPR87 GPT GPX3 GPX7 GPX8 GRAMD1B GREB1 GREM1 GRID1 GRIK3 GRIK5 GRIP2 GRM4 GRM5 GSG1L GSPT2 GSTA5 GSTM1 GSTM3 GTSF1 GXYLT2 GYPC GYPE GZMM HABP2 HAND2 HAPLN1 HAS2 HBE1 HCAR1 HCAR3 HCK HCLS1 HCN2 HDC HEPHL1 HES5 HGD HGFAC HHEX HHIP HHIPL2 HIF3A HLA-A HLA-DOB HLA-DQA2 HLA-DQB1 HLA-G HMCN1 HMGA2 HMGCS2 HMOX1 HMX1 HNMT HOXA13 HOXA3 HOXA4 HOXA5 HOXA7 HOXB3 HOXB5 HOXB6 HOXB8 HOXB9 HOXC10 HOXC5 HOXD11 HPCAL4 HPD HPDL HPGD HRH2 HRH3 HS3ST3A1 HSD17B11 HSD17B13 HSPA12A HSPA12B HSPA6 HSPB6 HSPG2 HTN1 HTR1E HTR1F HTR2A HTR3A HTRA1 HYAL1 IBSP ICAM1 ICAM2 ICAM4 ICAM5 IGDCC3 IGF2 IGF2BP1 IGFBP2 IGFBP3 IGFBP5 IGFBP6 IGFN1 IGLON5 IGSF23 IKZF1 IL17C IL17REL IL1RAPL1 IL1RAPL2 IL22RA2 IL23R IL24 IL27 IL3RA IL6R ILDR2 IMPG2 INHBA INHBE INPP5B INPP5D INSYN1 IQCF1 IQGAP2 IRX2 IRX3 IRX4 IRX5 ISG15 ITGA11 ITGA4 ITGA5 ITGA9 ITM2A ITPKA JADE2 JAKMIP3 JAM3 JPH2 JSRP1 KBTBD11 KBTBD12 KCNE1 KCNF1 KCNG1 KCNH3 KCNH7 KCNIP1 KCNJ16 KCNJ6 KCNJ8 KCNK12 KCNK9 KCNMB2 KCNMB4 KCNN1 KCNQ1 KCNQ2 KCNQ4 KCTD14 KDM6A KERA KIF1A KIF26A KIFC2 KITLG KLF2 KLHDC7A KLHDC8A KLHL1 KLHL41 KLK1 KLK11 KLK12 KLK5 KLK9 KLRD1 KPRP KREMEN2 KRT16 KRT2 KRT27 KRT40 KRT6A KRT6B KRT6C KRT7 KRT78 KRT80 KRT81 KRT84 KRT85 KRT9 KRTAP2-3 KRTAP20-4 KRTAP3-1 L1CAM L1TD1 LAIR2 LAMB1 LAMC3 LAMP5 LAPTM5 LAX1 LAYN LBX1 LCE3D LCN1 LCP1 LDHD LDLRAD1 LDLRAD4 LEF1 LGALS3 LGSN LHCGR LHFPL4 LHX8 LILRB1 LIN28B LINGO1 LINGO3 LIPJ LMF1 LMO2 LMOD1 LMOD3 LMX1B LOC100996696 LORICRIN LPAR3 LPAR5 LPAR6 LRAT LRRC25 LRRC26 LRRC38 LRRC3B LRRC4 LRRC4B LRRC4C LRRC55 LRRC7 LRRD1 LRRIQ4 LRRK2 LRRN3 LRRTM4 LSAMP LSM10 LTBP2 LUM LXN LY6G6C LYG2 LYPD3 LYPLAL1 MAB21L4 MACC1 MADCAM1 MAFA MAG MAGEA1 MAGEA11 MAGEA12 MAGEA3 MAGEA4 MAGEA6 MAGEA8 MAGEB17 MAGEB2 MAGEB6 MAGEC1 MAGEC2 MAL MANEAL MAP1A MAP1LC3C MAP2 MAP3K7CL MAPK15 MARCHF4 MATK MATN1 MCAM MCOLN2 MCTP1 MEAF6 MEDAG MEIKIN MEIOB MESP1 METRN METTL21C MFAP3L MFAP4 MFSD2A MGAT4C MGP MICAL2 MINDY4B MKRN3 MKX MLC1 MME MMP14 MMP15 MMP17 MMP19 MMP24 MMP9 MMRN2 MNMIP1 MNX1 MOGAT2 MOGAT3 MORC1 MPP4 MROH2B MS4A13 MS4A15 MS4A8 MSRA MSX1 MT1A MT1B MT1G MTHFD2L MTLN MUC15 MUC17 MUC21 MUC4 MUC5B MUCL1 MX2 MXRA5 MXRA8 MYBPH MYCBP MYCL MYEOV MYH1 MYH13 MYH15 MYH8 MYL3 MYL7 MYO3B MYOC MYOZ3 MYT1 MZB1 NAALADL1 NAALADL2 NALF1 NAP1L2 NCALD NCAM2 NCCRP1 NCF4 NCKAP1L NDNF NDP NDST3 NDUFS5 NECAB2 NEDD9 NEFH NEFM NELL1 NES NETO1 NEU4 NEURL1 NEUROG2 NEXN NGB NHERF2 NID1 NIPAL4 NKX2-2 NKX2-3 NKX6-1 NKX6-3 NLGN4X NLRC5 NLRP1 NLRP10 NLRP3 NLRP4 NLRP5 NLRP8 NME8 NMNAT2 NMUR2 NOL4 NOS1 NOVA2 NOX4 NPIPA5 NPIPB13 NPR3 NPTX2 NPY4R NR0B1 NR2F1 NR2F2 NR4A3 NRBP2 NRG2 NRN1 NRP2 NRXN2 NT5E NTM NTNG2 NTRK2 NTS NTSR1 NUDT11 NUDT13 NXF3 NXPH2 NYAP2 OBP2A OBP2B OLFM1 OLFM3 OLFM4 OLFML1 OLFML2A OLIG1 ONECUT2 ONECUT3 OOEP OPLAH OPRK1 OPRL1 OPRM1 OPRPN OR10A3 OR1F1 OR51B4 OR56A3 OR8G5 ORM1 ORM2 OSCAR OVCH2 OXTR P2RX2 P2RX7 P2RY1 P3H3 PABPC4 PABPN1L PADI2 PAEP PAGE1 PAGE2 PAGE2B PAGE4 PAGE5 PAK3 PAK5 PALMD PAM PAPPA PAQR6 PAQR8 PAQR9 PARM1 PARP15 PATE4 PAX3 PCBP3 PCDH10 PCDH18 PCDH8 PCDHA1 PCDHA13 PCDHA2 PCDHA3 PCDHA4 PCDHA5 PCDHA9 PCDHB10 PCDHB11 PCDHB12 PCDHB13 PCDHB4 PCDHB6 PCDHB7 PCDHB8 PCDHB9 PCDHGA10 PCDHGA11 PCDHGA8 PCDHGB1 PCDHGB4 PCDHGB7 PCDHGC4 PCK1 PCSK1 PCSK9 PDCD1LG2 PDE1A PDE5A PDE6A PDE6G PDGFRB PDIA2 PDYN PDZD4 PDZK1 PEG10 PF4 PGA4 PGBD5 PGF PGLYRP2 PGLYRP3 PGM5 PGR PHETA2 PHF21B PHF24 PHOX2A PI3 PIANP PIERCE1 PIGR PIK3CG PIK3IP1 PIM1 PIWIL1 PKDCC PKHD1L1 PKP1 PLA1A PLA2G2D PLA2G3 PLA2G5 PLA2G7 PLCXD3 PLD5 PLEKHG4B PLEKHN1 PLEKHS1 PLIN1 PLIN2 PLK5 PLPP3 PLPP5 PLPPR1 PLPPR3 PMP2 PNCK PNOC POF1B POPDC1 POPDC3 POSTN POTEM POU2F3 POU3F1 POU3F3 POU4F1 PPARG PPIE PPP1R16A PPP1R1A PPP1R1B PPP1R3C PPP2R2B PPT1 PRDM12 PRICKLE1 PRKG1 PRL PRLH PRODH PROK2 PROKR2 PROX1 PRPH2 PRR18 PRR32 PRR9 PRRT2 PRRX2 PRSS21 PRSS33 PRSS41 PRSS57 PRTFDC1 PRTN3 PSAPL1 PSCA PSG2 PSG3 PSG4 PSG5 PSG6 PSG8 PSG9 PSMB11 PSORS1C1 PSORS1C2 PSTPIP1 PTCH1 PTCH2 PTER PTGDS PTGFR PTGFRN PTGIR PTH1R PTHLH PTN PTPN22 PTPRB PTPRO PTPRR PTPRZ1 PTRH1 PXDC1 QRFPR RAB21 RAB37 RAB38 RAB3IP RADIL RADX RAP1B RAPGEFL1 RARRES2 RASD1 RASGEF1C RASGRF1 RASGRP1 RASGRP2 RASGRP3 RASIP1 RBMS3 RBP4 RCN3 RD3 RDH10 RDH16 REC8 REEP1 REEP6 REG4 RELN REM1 REM2 REN RET RETNLB REV3L RFLNB RFPL3 RFPL4A RFPL4AL1 RGPD2 RGS11 RGS17 RHBDL1 RHBDL2 RHBDL3 RHOBTB3 RHPN1 RIMBP2 RIMS1 RIMS3 RNASE1 RND3 RNF144B RNF182 ROBO4 ROR2 RORB RRAGC RSAD2 RSPH6A RSPO1 RTBDN RTL1 RTL3 RTN1 RTN4RL1 RTP3 RUFY4 RUNX1T1 RUNX3 RXFP1 S100A12 S100A3 S100A7 S100A7A S100A8 S100A9 S100P S1PR1 SAGE1 SALL1 SAMD4A SAMD5 SAMD7 SAMSN1 SBSN SBSPON SCGB1C1 SCGB1D1 SCGB1D2 SCGB2A1 SCGB2A2 SCN1B SCN2A SCN2B SCN7A SCNN1B SCNN1G SCUBE1 SCUBE2 SDR9C7 SEC31B SELE SELP SEMA6B SEMG2 SEPTIN1 SEPTIN5 SERPINB3 SERPINB4 SERPINB9 SERPINE1 SERPINI1 SERTM1 SESN3 SEZ6 SF3A3 SGCA SGIP1 SH3BGRL2 SH3GL2 SHD SHE SHH SHISA2 SHISA3 SHISA8 SHISAL1 SI SIAE SIAH3 SIGLEC1 SIGLEC15 SIGLEC7 SIM1 SIX1 SKAP1 SLC13A3 SLC13A5 SLC15A2 SLC16A11 SLC16A12 SLC16A14 SLC17A5 SLC17A7 SLC18A1 SLC18A3 SLC1A6 SLC22A16 SLC22A2 SLC22A3 SLC23A1 SLC25A27 SLC28A3 SLC2A10 SLC2A3 SLC2A5 SLC30A2 SLC35F1 SLC38A11 SLC38A4 SLC44A4 SLC49A3 SLC5A1 SLC6A11 SLC6A20 SLC6A3 SLC6A5 SLC6A6 SLC7A13 SLC7A2 SLC7A4 SLC7A7 SLC8A2 SLC9A4 SLCO1B1 SLCO1B3 SLITRK1 SLITRK4 SLITRK6 SLURP1 SMAP2 SMIM24 SMIM31 SMIM34 SMIM43 SMPX SMR3B SMYD1 SNCAIP SNCG SNIP1 SNTG2 SNTN SNX10 SNX18 SOAT2 SOBP SORCS1 SOX11 SOX18 SOX21 SOX8 SP6 SPAG6 SPARC SPATA18 SPATA9 SPATC1 SPATC1L SPDEF SPDYC SPHKAP SPINK1 SPINK2 SPINK6 SPINK8 SPMIP9 SPNS2 SPOCK1 SPOCK2 SPRR1A SPRR1B SPRR2E SPRR4 SPSB4 SPTA1 SPTBN5 SRD5A3 SRPX2 SRSF12 SSC4D SST SSTR5 ST3GAL5 ST8SIA3 STAB1 STAC STAC2 STAT6 STC2 STEAP4 STK32B STOML3 STON1-GTF2A1L STPG3 STX19 STYXL2 SULT1C4 SULT4A1 SUSD1 SUSD2 SV2B SYCP2 SYCP2L SYN2 SYN3 SYNDIG1 SYNDIG1L SYNGR1 SYT1 SYT11 SYT13 SYT16 SYT2 TACR1 TACR3 TAFA5 TAGAP TAGLN TAL1 TBATA TBC1D26 TBC1D28 TBX1 TBX15 TBX3 TBX5 TCEA3 TCEAL2 TCEAL5 TCF15 TCF7L1 TCHH TCL1A TCL1B TDO2 TDRD1 TDRD10 TDRD9 TEK TEKT2 TEKT4 TENM1 TENM4 TENT5D TESC TEX19 TEX38 TFAP2B TFAP2E TFF3 TFPI2 TGFB2 TGM3 TH THBS1 THY1 TIAM2 TIMP4 TLE6 TLL1 TLR4 TLR6 TLX3 TMCC3 TMEM108 TMEM132C TMEM178A TMEM196 TMEM229B TMEM233 TMEM239 TMEM26 TMEM273 TMEM35A TMEM37 TMEM47 TMEM59L TMEM61 TMPRSS11B TMPRSS2 TMPRSS6 TNFRSF1B TNFRSF8 TNFSF10 TNIP3 TOX3 TP53I3 TP53TG3D TPH2 TPM1 TPM2 TPM4 TPO TRABD2A TRAPPC3 TREM1 TREM2 TREML2 TRHDE TRIM10 TRIM15 TRIM31 TRIM49 TRIM50 TRIM54 TRIM60 TRIM71 TRIML1 TRIML2 TRIP6 TRIT1 TRPC4 TRPC5OS TRPC6 TRPM5 TRPS1 TSACC TSHR TSHZ3 TSKS TSPAN2 TUBA1A TUBA3C TUBA3E TUBB2B TWIST1 TYRP1 UBB UGT3A1 UNC13A UNC5B UNCX UPK1A USH2A UTP11 VAX2 VCAM1 VCX VCX3A VCX3B VGLL1 VGLL3 VIL1 VIPR1 VNN2 VPREB3 VSIG8 VSNL1 VSTM2L VSX1 VTCN1 VWA2 VWA3A VWA5B1 VWA5B2 WAS WDFY4 WLS WNT10B WNT11 WNT2B WNT3A WNT5B WSCD1 WT1 XCL1 XCR1 XIRP2 XYLT1 YEATS4 YRDC ZBP1 ZC3H12A ZCCHC12 ZDHHC15 ZDHHC19 ZEB1 ZFP42 ZFR2 ZG16B ZIC1 ZIC4 ZMAT1 ZMPSTE24 ZNF280A ZNF415 ZNF534 ZNF536 ZNF560 ZNF655 ZNF660 ZNF679 ZNF683 ZNF716 ZNF750 ZNF763 ZNF804B ZSCAN30 ZSWIM5
Column: aav3235_Table_S2.xlsx-Tabelle1-Unnamed_1
Caption: Table S2

Genes (1704): AADAC ABCA1 ABCA8 ABCB1 ABCG1 ABCG8 ABI3BP ABLIM1 ABLIM3 ACADL ACE2 ACOX2 ACP3 ACSL5 ACTA2 ACTL10 ADA2 ADAD1 ADAM23 ADAMTS12 ADAMTS15 ADAMTS16 ADAMTS5 ADAP2 ADARB2 ADCYAP1 ADCYAP1R1 ADGRB1 ADGRB3 ADGRD1 ADGRE1 ADGRG4 ADPRS ADRA2B ADRA2C AGAP2 AGT AGTR1 AGTR2 AIM2 AIRIM AJUBA AKAP3 AKIRIN1 ALDH1L1 ALDH1L2 ALOX15 ALOX5AP ALPI ALPK3 ALPP AMBP AMER2 AMH AMPH AMTN AMY1B ANGPT4 ANGPTL1 ANKFN1 ANKRD1 ANKRD10 ANKRD30A ANKRD30B ANKRD34A ANO7 ANOS1 ANTXR2 ANTXRL ANXA8L1 AP3B2 APBA2 APLNR APOA1 APOB APOC1 AQP1 AQP2 AR AREG ARHGAP15 ARHGDIB ARHGDIG ARHGEF6 ARL11 ARMC12 ARSL ASIC3 ASIC4 ASS1 ASTN1 ATOH8 ATP12A ATP2A3 ATP2B2 ATP2B3 ATP4B ATP6V0D2 ATP6V1B1 ATP6V1C2 ATP8B3 ATP8B4 AXDND1 AZGP1 B3GALT1 B3GALT2 B3GNT9 B4GALNT1 BAALC BACH2 BAG2 BARHL2 BARX1 BCHE BCL11B BCO1 BEND4 BGN BIRC7 BLNK BMP2 BMP3 BMP4 BMP5 BMP8A BMP8B BMPER BNC1 BNIPL BPI BPIFB4 BRCA2 BRINP2 BST2 BTBD19 BTLA BTNL9 C10orf67 C11orf21 C11orf86 C15orf62 C19orf81 C1QL3 C1QL4 C1orf122 C2CD4A C2CD4B C2CD4C C2orf66 C3orf80 C4B C4BPA C4orf50 C5AR2 C5orf46 C5orf58 C6orf15 C9orf50 CA1 CA2 CA3 CA4 CA8 CA9 CABP4 CABP7 CACNA1F CACNA1H CACNA1I CACNA2D2 CACNG7 CADM3 CADPS CALCA CALD1 CALHM1 CALHM5 CALML5 CALML6 CALY CAMK1D CAMP CAPN6 CAPN9 CAPS CARD18 CASP10 CASP14 CATSPERQ CBFA2T3 CCDC146 CCDC152 CCDC154 CCDC190 CCDC71L CCDC78 CCDC80 CCDC83 CCKAR CCL2 CCL24 CCL7 CCN1 CCN2 CCN6 CCND2 CCNP CCR7 CD101 CD109 CD177 CD19 CD1D CD200 CD22 CD274 CD33 CD34 CD40LG CD52 CD69 CDA CDC20B CDCA8 CDH11 CDH16 CDH18 CDH23 CDH4 CDH5 CDH9 CDHR1 CDKL4 CDKN2A CDKN2B CDO1 CDSN CEACAM5 CEACAM6 CEACAM7 CECR2 CEL CERKL CES1 CES3 CES4A CFAP251 CFAP276 CFAP73 CFD CFHR4 CFTR CHAD CHD5 CHD9 CHGA CHI3L1 CHODL CHP2 CHRM1 CHRM5 CHRNA1 CHRNA2 CHRNA7 CHRNA9 CHST1 CHST2 CIDEC CILP CIMAP2 CIMIP2A CITED4 CKMT2 CLCA2 CLCF1 CLDN10 CLDN11 CLDN16 CLDN6 CLEC12A CLEC2L CLEC4F CLGN CLIC2 CLIC5 CLIC6 CLPS CLPSL1 CLPSL2 CLSTN2 CLXN CLYBL CMKLR1 CNFN CNPY1 CNRIP1 CNTFR CNTN1 CNTN3 CNTN6 CNTNAP4 COL11A1 COL11A2 COL13A1 COL14A1 COL1A1 COL1A2 COL22A1 COL24A1 COL25A1 COL26A1 COL3A1 COL4A6 COL5A2 COL5A3 COL6A1 COL6A2 COL6A3 COL8A1 COL9A1 COLEC12 COLGALT2 COMP CORO1A COX18 COX6B2 COX7B2 CP CPA3 CPA4 CPA6 CPLX2 CPM CPNE7 CPNE8 CPXM2 CPZ CRABP1 CRCT1 CREB5 CRHBP CRISP2 CRISPLD1 CRISPLD2 CRNN CRYAB CRYGN CRYM CSF2RB CSF3 CSF3R CSMD1 CSPG5 CSRNP3 CST3 CST5 CST6 CST9 CT45A5 CT55 CTAG2 CTCFL CTHRC1 CTNND2 CTSH CTTNBP2NL CWH43 CXCL6 CXCR3 CXCR4 CXCR6 CXXC4 CYGB CYP26C1 CYP2A7 CYP2B6 CYP4A11 CYP4A22 CYP4F22 CYP4X1 CYP4Z1 CYSLTR1 DAB1 DACT1 DCAF12L2 DCC DCD DCDC2 DCLK3 DCN DDC DDHD2 DDX25 DDX53 DEFB1 DENND2A DENND5B DEPTOR DGKI DGKK DHRS2 DHRS9 DIO1 DIO2 DIRAS1 DKK1 DKK2 DKK3 DLX1 DMBT1 DMRT3 DNAJC15 DNAJC5G DNALI1 DNM3 DOC2A DOCK10 DOCK2 DPM3 DPP10 DPPA2 DPYSL3 DPYSL4 DRC12 DRD2 DSC3 DUOX2 DUOXA2 DUSP26 EBF1 EBF2 EBF3 EBI3 ECM1 ECRG4 ECSCR EDARADD EDIL3 EDN1 EDN2 EDN3 EDNRB EFEMP2 EGF EGFL6 EGFL7 EGFLAM EGR4 EIF2S3B EIF4E1B EIF4E3 ELAPOR1 ELAVL2 ELAVL3 ELF1 ELFN1 ELN EN1 EN2 ENOX1 ENTPD2 ENTPD8 EPB41L3 EPHA10 EPHA5 EPHX3 EPS8L3 EPSTI1 ERAP2 ERFE ERG ERICH3 ERP27 ESRRG EVA1B EXOC3L4 EZHIP F10 F2RL3 F3 FAABTP FABP3 FAM133A FAM178B FAM180A FAM20A FAM216B FAM222A FAM25A FAM78A FAM81A FAM86B2 FAM9B FAT3 FAXDC2 FBLN2 FBN3 FBP1 FBXL7 FBXO15 FBXO2 FCGR2A FCGR2C FCGR3A FCN2 FER1L6 FEZF1 FFAR1 FGD2 FGD3 FGF12 FGF17 FGFBP1 FGFR1 FGL2 FGR FHL1 FIBCD1 FIBIN FILIP1 FILIP1L FKBP1B FKBP6 FLT3 FOLR1 FOLR3 FOXA2 FOXB1 FOXD2 FOXD3 FOXD4 FOXF1 FOXF2 FOXG1 FOXH1 FOXS1 FPR1 FPR2 FREM1 FREM2 FREM3 FRMD7 FRMPD2 FRS2 FRY FRZB FST FSTL1 FTCD FXYD4 FYB1 FYN FZD10 FZD7 GAB3 GABRA2 GABRA3 GABRB1 GABRB2 GABRB3 GABRD GABRG1 GABRR1 GAD1 GAL3ST2 GAL3ST3 GALNT12 GALNT13 GALNT3 GALNT5 GALNT9 GAPT GAS1 GASK1B GAST GATA4 GATA5 GBA3 GBX2 GCNT3 GCNT4 GCSAML GDF5 GEM GFOD1 GFRA1 GFRA3 GGT1 GGT5 GIMAP4 GIMAP6 GIPC3 GJA4 GJA5 GLI3 GLI4 GLIPR1 GLIS1 GLP2R GLT1D1 GLUD2 GLYATL2 GMNC GNG13 GNG2 GNL2 GOLGA6L9 GOLGA8A GOLGA8B GPC3 GPHA2 GPIHBP1 GPM6B GPNMB GPR15 GPR26 GPR27 GPR45 GPR50 GPR87 GPT GPX3 GPX7 GPX8 GRAMD1B GREB1 GREM1 GRID1 GRIK3 GRIK5 GRIP2 GRM4 GRM5 GSG1L GSPT2 GSTA5 GSTM1 GSTM3 GTSF1 GXYLT2 GYPC GYPE GZMM H2AC18 H3C3 HABP2 HAND2 HAPLN1 HAS2 HBE1 HCAR1 HCAR3 HCK HCLS1 HCN2 HDC HEPHL1 HES5 HGD HGFAC HHEX HHIP HHIPL2 HIF3A HLA-A HLA-DOB HLA-DQA2 HLA-DQB1 HLA-G HMCN1 HMGA2 HMGCS2 HMOX1 HMX1 HNMT HOXA13 HOXA3 HOXA4 HOXA5 HOXA7 HOXB3 HOXB5 HOXB6 HOXB8 HOXB9 HOXC10 HOXC5 HOXD11 HPCAL4 HPD HPDL HPGD HRH2 HRH3 HS3ST3A1 HSD17B11 HSD17B13 HSPA12A HSPA12B HSPA6 HSPB6 HSPG2 HTN1 HTR1E HTR1F HTR2A HTR3A HTRA1 HYAL1 HYDIN IBSP ICAM1 ICAM2 ICAM4 ICAM5 IGDCC3 IGF2 IGF2BP1 IGFBP2 IGFBP3 IGFBP5 IGFBP6 IGFN1 IGLON5 IGSF23 IKZF1 IL17C IL17REL IL1RAPL1 IL1RAPL2 IL22RA2 IL23R IL24 IL27 IL3RA IL6R ILDR2 IMPG2 INHBA INHBE INPP5B INPP5D INSYN1 IQCF1 IQGAP2 IRX2 IRX3 IRX4 IRX5 ISG15 ITGA11 ITGA4 ITGA5 ITGA9 ITM2A ITPKA JADE2 JAKMIP3 JAM3 JPH2 JSRP1 KBTBD11 KBTBD12 KCNE1 KCNF1 KCNG1 KCNH3 KCNH7 KCNIP1 KCNJ16 KCNJ6 KCNJ8 KCNK12 KCNK9 KCNMB2 KCNMB4 KCNN1 KCNQ1 KCNQ2 KCNQ4 KCTD14 KDM6A KERA KIF1A KIF26A KIFC2 KITLG KLF14 KLF2 KLHDC7A KLHDC8A KLHL1 KLHL41 KLK1 KLK11 KLK12 KLK5 KLK9 KLRD1 KPRP KREMEN2 KRT16 KRT2 KRT27 KRT40 KRT6A KRT6B KRT6C KRT7 KRT78 KRT80 KRT81 KRT84 KRT85 KRT9 KRTAP2-3 KRTAP20-4 KRTAP3-1 L1CAM L1TD1 LAIR2 LAMB1 LAMC3 LAMP5 LAPTM5 LAX1 LAYN LBX1 LCE3D LCN1 LCP1 LDHD LDLRAD1 LDLRAD4 LEF1 LGALS3 LGSN LHCGR LHFPL4 LHX8 LILRB1 LIN28B LINGO1 LINGO3 LIPJ LMF1 LMO2 LMOD1 LMOD3 LMX1B LPAR3 LPAR5 LPAR6 LRAT LRRC25 LRRC26 LRRC38 LRRC3B LRRC4 LRRC4B LRRC4C LRRC55 LRRC7 LRRD1 LRRIQ4 LRRK2 LRRN3 LRRTM4 LSAMP LSM10 LTBP2 LUM LXN LY6G6C LYG2 LYPD3 LYPLAL1 MAB21L4 MACC1 MADCAM1 MAFA MAG MAGEA1 MAGEA11 MAGEA12 MAGEA3 MAGEA4 MAGEA6 MAGEA8 MAGEB17 MAGEB2 MAGEB6 MAGEC1 MAGEC2 MAL MANEAL MAP1A MAP1LC3C MAP2 MAP3K7CL MAPK15 MARCKS MATK MATN1 MCAM MCOLN2 MCTP1 MEAF6 MEDAG MEIOB MESP1 METRN METTL21C MFAP3L MFAP4 MFSD2A MGAT4C MGP MIA2 MICAL2 MINDY4B MKRN3 MKX MLC1 MME MMP14 MMP15 MMP17 MMP19 MMP24 MMP28 MMP9 MMRN2 MNMIP1 MNX1 MOGAT2 MOGAT3 MORC1 MPP4 MROH2B MS4A13 MS4A15 MS4A8 MSRA MSX1 MT1A MT1B MT1G MTHFD2L MTLN MUC15 MUC17 MUC21 MUC4 MUC5B MUCL1 MX2 MXRA5 MXRA8 MYBPH MYCBP MYCL MYEOV MYH1 MYH13 MYH15 MYH8 MYL3 MYL7 MYO3B MYOC MYOZ3 MYT1 MZB1 NAALADL1 NAALADL2 NALF1 NAP1L2 NCALD NCAM2 NCCRP1 NCF4 NCKAP1L NCOR2 NDNF NDP NDST3 NDUFS5 NECAB2 NEDD9 NEFH NEFM NELL1 NES NETO1 NEU4 NEURL1 NEUROG2 NEXN NGB NHERF2 NID1 NIPAL4 NKX2-2 NKX2-3 NKX6-1 NKX6-3 NLGN4X NLRC5 NLRP1 NLRP10 NLRP3 NLRP4 NLRP5 NLRP8 NME8 NMNAT2 NMUR2 NOL4 NOS1 NOVA2 NOX4 NPIPA5 NPR3 NPTX2 NPY4R NR0B1 NR2E3 NR2F1 NR2F2 NR4A3 NRBP2 NRG2 NRN1 NRP2 NRXN2 NT5E NTM NTNG2 NTRK2 NTS NTSR1 NUDT11 NUDT13 NXF2B NXF3 NXPH2 NYAP2 OBP2A OBP2B OLFM1 OLFM3 OLFM4 OLFML1 OLFML2A OLIG1 ONECUT2 ONECUT3 OOEP OPLAH OPRK1 OPRL1 OPRM1 OPRPN OR10A3 OR1F1 OR51B4 OR56A3 OR8G5 ORM1 ORM2 OSCAR OVCH2 OXTR P2RX2 P2RX7 P2RY1 P3H3 PABPC4 PABPN1L PADI2 PAEP PAGE1 PAGE2 PAGE2B PAGE4 PAGE5 PAK3 PAK5 PALMD PAM PAPPA PAQR6 PAQR8 PAQR9 PARM1 PARP15 PATE4 PAX3 PCBP3 PCDH10 PCDH18 PCDH8 PCDHA1 PCDHA13 PCDHA2 PCDHA3 PCDHA4 PCDHA5 PCDHA9 PCDHB10 PCDHB11 PCDHB12 PCDHB13 PCDHB16 PCDHB4 PCDHB6 PCDHB7 PCDHB8 PCDHB9 PCDHGA10 PCDHGA11 PCDHGA8 PCDHGB1 PCDHGB4 PCDHGB7 PCDHGC4 PCK1 PCSK1 PCSK9 PDCD1LG2 PDE1A PDE5A PDE6A PDE6G PDGFRB PDIA2 PDYN PDZD4 PDZK1 PEG10 PF4 PGA4 PGBD5 PGF PGLYRP2 PGLYRP3 PGM5 PGR PHETA2 PHF21B PHOX2A PI3 PIANP PIERCE1 PIGR PIK3CG PIK3IP1 PIM1 PIWIL1 PKDCC PKHD1L1 PKP1 PLA1A PLA2G2D PLA2G3 PLA2G5 PLA2G7 PLCXD3 PLD5 PLEKHG4B PLEKHN1 PLEKHS1 PLIN1 PLIN2 PLK5 PLPP3 PLPP5 PLPPR1 PLPPR3 PMP2 PNCK PNOC POF1B POPDC1 POPDC3 POSTN POTEG POU2F3 POU3F1 POU3F3 POU4F1 PPARG PPIE PPP1R16A PPP1R1A PPP1R1B PPP1R3C PPP2R2B PPT1 PRDM12 PRICKLE1 PRKG1 PRL PRLH PRODH PROK2 PROKR2 PROX1 PRPH2 PRR18 PRR32 PRR9 PRRT2 PRRX2 PRSS21 PRSS33 PRSS41 PRSS57 PRTFDC1 PRTN3 PSAPL1 PSCA PSG2 PSG3 PSG4 PSG5 PSG6 PSG8 PSG9 PSMB11 PSORS1C1 PSORS1C2 PSTPIP1 PTCH1 PTCH2 PTER PTGDS PTGFR PTGFRN PTGIR PTH1R PTHLH PTN PTPN20 PTPN22 PTPRB PTPRO PTPRR PTPRZ1 PTRH1 PXDC1 QRFPR RAB21 RAB37 RAB38 RAB3IP RADIL RADX RAP1B RAPGEFL1 RARRES2 RASD1 RASGEF1C RASGRF1 RASGRP1 RASGRP2 RASGRP3 RASIP1 RBMS3 RBP4 RCN3 RD3 RDH10 RDH16 REC8 REEP1 REEP6 REG4 RELN REM1 REM2 REN RET RETNLB REV3L RFLNB RFPL3 RFPL4A RFPL4AL1 RGPD2 RGS11 RGS17 RHBDL1 RHBDL2 RHBDL3 RHOBTB3 RHPN1 RIMBP2 RIMS1 RIMS3 RNASE1 RND3 RNF144B RNF182 ROBO4 ROR2 RORB RRAGC RSAD2 RSPH6A RSPO1 RTBDN RTL1 RTL3 RTN1 RTN4RL1 RTP3 RUFY4 RUNX1T1 RUNX3 RXFP1 S100A12 S100A3 S100A7 S100A7A S100A8 S100A9 S100P S1PR1 S1PR2 SAGE1 SALL1 SAMD4A SAMD5 SAMD7 SAMSN1 SBSN SBSPON SCGB1C1 SCGB1D1 SCGB1D2 SCGB2A1 SCGB2A2 SCN1B SCN2A SCN2B SCN7A SCNN1B SCNN1G SCUBE1 SCUBE2 SDR9C7 SEC31B SELE SELP SEMA6B SEMG2 SERPINB3 SERPINB4 SERPINB9 SERPINE1 SERPINI1 SERTM1 SESN3 SEZ6 SF3A3 SGCA SGIP1 SH3BGRL2 SH3GL2 SHD SHE SHH SHISA2 SHISA3 SHISA8 SHISAL1 SI SIAE SIAH3 SIGLEC1 SIGLEC15 SIGLEC7 SIM1 SIX1 SKAP1 SLC13A3 SLC13A5 SLC15A2 SLC16A11 SLC16A12 SLC16A14 SLC17A5 SLC17A7 SLC18A1 SLC18A3 SLC1A6 SLC22A16 SLC22A2 SLC22A3 SLC23A1 SLC25A27 SLC28A3 SLC2A10 SLC2A3 SLC2A5 SLC30A2 SLC35F1 SLC38A11 SLC38A4 SLC44A4 SLC49A3 SLC5A1 SLC6A11 SLC6A20 SLC6A3 SLC6A5 SLC6A6 SLC7A13 SLC7A2 SLC7A4 SLC7A7 SLC8A2 SLC9A4 SLCO1B1 SLCO1B3 SLITRK1 SLITRK4 SLITRK6 SLURP1 SMAP2 SMIM24 SMIM43 SMPX SMR3B SMYD1 SNCAIP SNCG SNIP1 SNTG2 SNTN SNX10 SNX18 SOAT2 SOBP SORCS1 SOX11 SOX18 SOX21 SOX8 SP6 SPAG6 SPARC SPATA18 SPATA9 SPATC1 SPATC1L SPATS1 SPDEF SPDYC SPHKAP SPINK1 SPINK2 SPINK6 SPINK8 SPMIP9 SPNS2 SPOCK1 SPOCK2 SPRR1A SPRR1B SPRR2E SPRR4 SPSB4 SPTA1 SPTBN5 SRD5A3 SRPX2 SRSF12 SSC4D SST SSTR5 SSX2B ST3GAL5 ST8SIA3 STAB1 STAC STAC2 STAT6 STC2 STEAP4 STK32B STOML3 STON1-GTF2A1L STPG3 STX19 SULT1C4 SULT4A1 SUSD1 SUSD2 SV2B SYCP2 SYCP2L SYN2 SYN3 SYNDIG1 SYNDIG1L SYNGR1 SYT1 SYT11 SYT13 SYT16 SYT2 TACR1 TACR3 TAFA5 TAGAP TAGLN TAL1 TBATA TBC1D26 TBC1D28 TBX1 TBX15 TBX3 TBX5 TCEA3 TCEAL2 TCEAL5 TCF15 TCF7L1 TCHH TCL1A TCL1B TDO2 TDRD1 TDRD10 TDRD9 TEK TEKT2 TEKT4 TENM1 TENM4 TENT5D TESC TEX19 TEX38 TFAP2B TFAP2E TFF3 TFPI2 TGFB2 TGM3 TH THBS1 THY1 TIAM2 TIMP4 TLE6 TLL1 TLR4 TLR6 TLX3 TMCC3 TMEM108 TMEM132C TMEM178A TMEM196 TMEM229B TMEM233 TMEM239 TMEM26 TMEM273 TMEM35A TMEM37 TMEM47 TMEM59L TMEM61 TMPRSS11B TMPRSS2 TMPRSS6 TNFRSF1B TNFRSF8 TNFSF10 TNIP3 TOX3 TP53I3 TP53TG3D TPH2 TPM1 TPM2 TPM4 TPO TPTE TRABD2A TRAPPC3 TREM1 TREM2 TREML2 TRHDE TRIM10 TRIM15 TRIM31 TRIM49 TRIM50 TRIM54 TRIM60 TRIM71 TRIML1 TRIML2 TRIP6 TRIT1 TRPC4 TRPC5OS TRPC6 TRPM5 TRPS1 TSACC TSHR TSHZ3 TSKS TSPAN2 TUBA1A TUBA3C TUBA3E TUBB2B TUBB3 TWIST1 TYRP1 UBB UGT3A1 UNC13A UNC5B UNCX UPK1A USH2A UTP11 VAX2 VCAM1 VCX VCX3A VCX3B VGLL1 VGLL3 VIL1 VIPR1 VNN2 VPREB3 VSIG8 VSNL1 VSTM2L VSX1 VTCN1 VWA2 VWA3A VWA5B1 VWA5B2 WAS WASHC2A WDFY4 WLS WNT10B WNT11 WNT2B WNT3A WNT5B WSCD1 WT1 XCL1 XCR1 XIRP2 XYLT1 YEATS4 YRDC ZBP1 ZC3H12A ZCCHC12 ZDHHC15 ZDHHC19 ZEB1 ZFP42 ZFR2 ZG16B ZIC1 ZIC4 ZMAT1 ZMPSTE24 ZNF280A ZNF415 ZNF534 ZNF536 ZNF560 ZNF595 ZNF655 ZNF660 ZNF679 ZNF683 ZNF716 ZNF750 ZNF763 ZNF804B ZSCAN30 ZSWIM5
Column: aav3235_Table_S2.xlsx-Tabelle1-Unnamed_2
Caption: Table S2

Paper: PMC6506239
